Paper: PMC12090716
Source: Rummagene, which extracts columns of genes from supplementary tables. Genes are given as human symbols even where the study used another organism, and not in the table's order.

Column: jvi.00002-25.nxml-TABLE_1-Protein
Genes (13): BET1, VAMP3, BANF1, AXL, LBR, MLLT11, CFAP45, EGFR, STX6, PCNT, FAU, FOLR2, NRP1
